Paper: PMC12049355
Source: Rummagene, which extracts columns of genes from supplementary tables. Genes are given as human symbols even where the study used another organism, and not in the table's order.

Column: 12672_2025_2316_MOESM2_ESM.xlsx-1-Gene
Genes (138): A2M, ACOX2, ADAM9, ANG, ANXA1, APOA1, APOC1, APOC2, APOC3, ARF4, BMP1, C1QA, C1R, C1S, C2, C3, C8A, C8B, C8G, C9, CAPN2, CAPN5, CASP9, CD9, CFB, CFD, CFH, CFI, CLU, COMP, CPB2, CPN1, CPQ, CRIP2, CSRP1, CTSB, CTSE, CTSH, CTSK, CTSO, CTSV, DCT, DPP4, DUSP14, DUSP6, F10, F11, F12, F13B, F2, F2RL2, F3, F8, F9, FBN1, FGA, FGG, FN1, FURIN, FYN, GDA, GNB2, GNG12, GP1BA, GP9, GSN, HMGCS2, HNF4A, HPN, HRG, HTRA1, ISCU, ITGA2, ITGB3, ITIH1, KLF7, KLK8, KLKB1, LAMP2, LEFTY2, LGMN, LRP1, LTA4H, MAFF, MASP2, MBL2, MEP1A, MMP1, MMP10, MMP11, MMP14, MMP15, MMP2, MMP3, MMP7, MMP8, MMP9, MSRB2, MST1, OLR1, P2RY1, PDGFB, PECAM1, PEF1, PF4, PLAT, PLAU, PLEK, PLG, PREP, PROC, PROS1, PROZ, PRSS23, RABIF, RAC1, RAPGEF3, RGN, S100A1, S100A13, SERPINA1, SERPINB2, SERPINC1, SERPINE1, SERPING1, SH2B2, SIRT2, SPARC, TF, TFPI2, THBD, THBS1, TIMP1, TIMP3, TMPRSS6, USP11, VWF, WDR1
